Paper: PMC5442469
Gene lists read by software from the paper's tables and supplementary files (Rummagene). Names were converted to human gene symbols, whatever the organism studied; row order is not kept.

Column: cdd201732a.nxml--Mascot_Data
Caption: of the SMRT/N-CoR repressive complex (TBL1X, NCOR1 and HDAC3) were specifically immunoprecipitated with SLY (**Table 3**)  Mass spectrometry results from MASCOT and LFQ Maxquant analysisHDAC3TBL1XR1NCOR1SLYTBL1X
Genes (5): HDAC3, NCOR1, SASH3, TBL1X, TBL1XR1
